Paper: PMC9699788
Source: Rummagene, which extracts columns of genes from supplementary tables. Genes are given as human symbols even where the study used another organism, and not in the table's order.

Column: BMRI2022-3139123.pdf-2-KDR
Genes (19): AKT1, ALB, AR, CASP3, EGFR, ELANE, ESR1, HSP90AA1, IGF1, IL2, JAK2, MAPK14, MDM2, MMP9, NOS3, PRKACA, PTPN11, RHOA, SRC
